Paper: PMC9875664
Gene lists read by software from the paper's tables and supplementary files (Rummagene). Names were converted to human gene symbols, whatever the organism studied; row order is not kept.

Column: CNR2-6-e1687-s004.docx-0-ABCA13
Caption: on their function. The 139 nuclear genes and 22 miRNAs are listed in Table **S2**  TABLE S2 Nuclear genes sequenced  Click here for additional data file
Genes (26): ADAMTSL3 AHNAK AHNAK2 ALK ANK3 APC APOB ARAF ARID1A ARID1B ARID2 ATM ATP10B ATR ATRX BARD1 BCOR BIRC5 BRAF BRCA1 BRCA2 BRD7 C3 CADM2 CCER1 CCND1

Column: CNR2-6-e1687-s004.docx-0-CDK4
Caption: on their function. The 139 nuclear genes and 22 miRNAs are listed in Table **S2**  TABLE S2 Nuclear genes sequenced  Click here for additional data file
Genes (26): CDK6 CDKN2A CDKN2B CHD5 CHEK2 CPT1C CREBBP CTNNB1 DDR2 DMXL1 DNAH11 DNAH14 DNAH5 DOCK8 EGFR ERBB2 EZH2 FANCM FAT2 FBN2 FBXW7 FGFR1 FLG FRAS1 FREM2 HERC1

Column: CNR2-6-e1687-s004.docx-0-HERC2
Caption: on their function. The 139 nuclear genes and 22 miRNAs are listed in Table **S2**  TABLE S2 Nuclear genes sequenced  Click here for additional data file
Genes (20): BLTP1 HMCN1 HRAS IDH1 IDH2 IGF1R INTS1 JAK2 KCNJ12 KDM5A KIF1B KIT KRAS LRP1B MAP2K1 MAP2K2 MAP3K12 MDM2 MDM4 MET

Column: CNR2-6-e1687-s004.docx-0-NBPF10
Caption: on their function. The 139 nuclear genes and 22 miRNAs are listed in Table **S2**  TABLE S2 Nuclear genes sequenced  Click here for additional data file
Genes (26): NCAM1 NF1 NOTCH1 NPHP1 NRAS NTRK2 OR8U1 PALB2 PARK7 PDE6G PDGFRA PDGFRB PHOX2B PIK3CA PIK3CB PINK1 PLXNA3 PLXND1 PTCH1 PTEN PTPN11 PTPN14 PTPRD RASD1 RBBP6 RBP7

Column: CNR2-6-e1687-s004.docx-0-RICTOR
Caption: on their function. The 139 nuclear genes and 22 miRNAs are listed in Table **S2**  TABLE S2 Nuclear genes sequenced  Click here for additional data file
Genes (25): ROCK2 RPTOR RYR1 SDHB SLC12A6 SMARCA4 SMARCC2 SMO SORCS2 SOS1 SPTA1 SYNE2 TCHH TERT TNC TNXB TP53 TRIO TSC1 USP6 VAMP3 VANGL1 VCAN YAP1 ZNF17
